Paper: PMC11871930
Source: Rummagene, which extracts columns of genes from supplementary tables. Genes are given as human symbols even where the study used another organism, and not in the table's order.

Column: jir-18-2805.nxml-Table_2-Name
Genes (9): GAPDH, IL6, TNF, SRC, AKT1, VEGFA, TP53, STAT3, ALB

Column: jir-18-2805.nxml-Table_5-Name
Genes (10): EGFR, HRAS, IL6, TP53, MAPK3, SRC, JUN, STAT3, TNF, AKT1
